Source: Rummagene, which extracts columns of genes from supplementary tables. Genes are given as human symbols even where the study used another organism, and not in the table's order.

Genes (6): ENPEP, TBX3, FGF5, CASZ1, ATP2B1, NPR3
Column: srep22031.nxml--Nearby_Gene
Caption: First, we identified 10 index SNPs from 10 genetic loci of SBP and DBP (**Table 4**)  Blood pressure single nucleotide polymorphisms (SNPs) selected for this studyST7L-CAPZA1CASZ1FIGN-GRB14FGF5ENPEPNPR3CNNM2-NT5C2-CYP17A1RPL6-PTPN11-ALDH2TBX3ATP2B1

Paper: PMC4766565
